Paper: PMC13525351
Source: Rummagene, which extracts columns of genes from supplementary tables. Genes are given as human symbols even where the study used another organism, and not in the table's order.

Column: ADVS-9999-e77289-s002.xlsx-Table_S5-Table_S5_CaOx_kidney_stones_associated_genes_in_the_CTD_database; ADVS-13-e77289-s002.xlsx-Table_S5-Table_S5_CaOx_kidney_stones_associated_genes_in_the_CTD_database
Genes (105): ABHD12 ABHD16A ACACA ACHE ACOT8 ADIPOQ AKT1 APP ATF4 BAX BCL2 CASP3 CASP8 CASP9 CAT CCK CCNA2 CCND1 CCNE1 CD34 CDK1 CDK2 CDK4 CDKN1A CDKN1B CEBPA CEL CLPS CPB2 CPT1A CPT2 CXCL8 CYP3A4 DAGLA DAGLB DDIT3 DDIT4 EIF2A EIF2AK3 EIF4E ERBB2 ERN1 ETV4 FABP1 FAS FASN GCG GHRL GIP GPT GPX1 GPX8 GSR HBA1 HMGCR HSPA5 IL10 IL1B IL6 INS KDELR3 KDR KRT81 LCAT LEP LIPF LPL MAPK1 MAPK3 MET NAPEPLD NFE2L2 NOS2 NPY NR1I2 NR1I3 NTS PARP1 PCNA PLA2G7 PNLIP PNLIPRP2 PON1 PPARD PPARG PPT1 PPY PRKAA1 PTEN PTGS2 PYY RB1 RELA RPS6 SEC24D SKP2 SLC22A2 SREBF1 TF TGFB1 TNF TNFSF10 TP53 UCP1 XBP1
